Paper: PMC3750649
Source: Rummagene, which extracts columns of genes from supplementary tables. Genes are given as human symbols even where the study used another organism, and not in the table's order.

Column: 1756-8935-6-25.nxml--Location_of_tested_site
Genes (5): HOXA5, HOXA7, HOXC6, HOXD4, HOXB5

Column: 1756-8935-6-25-S1.xlsx-Table1-Table_S1_Correlations_between_myogenic_differential_methylation_and_transcriptional_up-_or_downregulation_in_myogenic_vs_nonmyogenic_cells
Caption: differential methylation in HOX gene clusters, we analyzed RRBS data from the ENCODE project ([**1**)  Additional file 1: Table S1Correlations between myogenic differential methylation and transcriptional up- or downregulation in myogenic vs. nonmyogenic cells  Click here for file
Genes (18): HOXC13, HOXA6, HOXD4, HOXB7, HOXA7, HOXA5, HOXA3, HOXA4, HOXB6, HOXD3, HOXB4, HOXA2, HOXB5, HOXC4, HOXA10, HOXB1, HOXC12, HOXC5
